Paper: PMC5664076
Source: Rummagene, which extracts columns of genes from supplementary tables. Genes are given as human symbols even where the study used another organism, and not in the table's order.

Column: cancers-09-00137.nxml--Gene
Caption: Technologies, Grand Island, NY, USA and amplified with target gene-specific primers (as shown in **Table 1**)  Primer sequencesABCC1ABCC2ABCC4ABCC5ABCC6ABCB1GAPDH
Genes (7): ABCB1, ABCC1, ABCC2, ABCC4, ABCC5, ABCC6, GAPDH
